Paper: PMC9162818
Source: Rummagene, which extracts columns of genes from supplementary tables. Genes are given as human symbols even where the study used another organism, and not in the table's order.

Column: 2561673.f1.docx-0-Label
Caption: Table S1: the degree and betweeness values of 59 nodes in the PPI network, ranking by the descending order of the degree value. Table S2: the PCC values of the top 200 IRF-correlated genes identified by using the GEPIA webtool  Click here for additional data file
Genes (59): HERC5, ISG15, CHUK, IRF2, TRAF6, ATF2, STAT3, FOXO1, IRF4, CREBBP, PPIB, STAT2, RIGI, IRF9, BRD7, IFNAR2, KAT2B, MYD88, PRDM1, CDKN1B, PDGFRB, SUMO1, GBP1, MAPK8, GBP2, IRF6, ZBTB17, BCL6, IL17A, EP300, NFATC2, TRAF3, IRF2BP2, TRIM21, ZBP1, PIN1, UBC, HMGB1, JUN, STAT6, TANK, IRF3, STUB1, MAVS, STING1, TBK1, SPI1, FOXP3, IRF5, COPS2, IRF7, HSP90AA1, STAT1, IRF1, IRF8, IRAK1, SMAD3, SMAD4, RELA

Column: 2561673.f1.docx-1-Gene_Symbol
Genes (177): UBASH3A, FOXP3, TFEC, HLA-DRA, THEMIS2, MARCHF1, PREX1, LILRB1, PYHIN1, EVI2B, IL12RB1, TIFAB, GPR174, CD3G, ICOS, SELPLG, IKZF1, NCOR2, CD4, STAT5A, IRF1, BTN3A1, CST7, IL18BP, GIMAP7, SLC7A7, GPSM3, APOL6, NAIP, FLT3LG, GNGT2, APOL3, APOBEC3G, CD3E, LAP3, TMEM268, JAKMIP1, ABI3, ARHGAP30, P2RY10, UBA7, NUB1, TIGIT, ARHGAP25, CD2, RNF213, CD96, SH2D1A, CD3D, LCP2, CD226, PIK3R5, SLAMF6, GPR65, SLA2, TASL, IGFLR1, ARHGAP9, RNASE6, SASH3, CYTIP, PIK3R6, ITK, APOBEC3D, ETV7, ITGAL, CLNK, NLRC3, TNFRSF1B, CLEC2D, CD7, IL2RB, TESPA1, FGD2, SFMBT2, SIT1, GIMAP2, PDCD1, GIMAP4, PARP14, TIPE2, CD80, SEPTIN6, DOK2, TRAFD1, IRF2, ERAP1, TNFRSF14, CXCR3, TNFRSF9, TMEM140, B2M, PTPRC, HLA-DPB1, IL15RA, APBB1IP, LAT, TAP1, SPN, SAMD3, DOCK8, HAPLN3, WDFY4, STAT1, NCKAP1L, MCOLN2, IFI30, SAMSN1, RASAL3, ADAR, PPP1R16B, TRANK1, BTK, IKZF3, GIMAP1, SIRPG, HLA-DPA1, TAPBP, IL21R, ZNF831, AKAP5, SCIMP, P2RY13, ARHGDIB, ITGB7, TRIM22, CIITA, PRF1, GPRIN3, SLAMF1, SNX20, CD74, SPI1, STAT2, FAM78A, PRKCB, WAS, TBX21, CYTH4, CD53, SLA, GAB3, ACSL5, CCR5, SSTR3, CMPK2, BIN2, CORO1A, DTX3L, GPR82, HAVCR2, FASLG, MYO1F, SAMHD1, GMIP, GRAP2, CD6, CDC42SE2, LCK, ZC3H12D, DOCK2, CD48, AKNA, IL10RA, SIGLEC10, FMNL1, DOK3, SAMD9L, TNFSF13B, SLFN12L, HLA-DMB, GIMAP1-GIMAP5, CXCR6, ARHGAP15, LAT2, CD8A, CCR8

Column: DM2022-2561673.nxml--IRF_family_genes; DM2022-2561673.nxml--Unnamed_0
Caption: Figure 11(b) and **Table 3**  The correlation between IRF family genes and ESTIMATE-Stromal-Immune score in HNSCr valueIRF1IRF2IRF3IRF4IRF5IRF6IRF7IRF8IRF9
Genes (9): IRF7, IRF8, IRF6, IRF9, IRF1, IRF5, IRF4, IRF3, IRF2
